Paper: PMC11253787
Source: Rummagene, which extracts columns of genes from supplementary tables. Genes are given as human symbols even where the study used another organism, and not in the table's order.

Column: 1984-3143-ar-21-2-e20230101.nxml-Table_1-Gene
Genes (18): ACTB, CNOT7, CPEB1, CPEB4, EIF4A3, EIF4B, EIF4E, EIF4G2, GUSB, MAPKAPK2, PABPC1, PABPN1, PAIP1, PPIA, RPL15, SDHA, YWHAZ, ZFP36L2

Column: 1984-3143-ar-21-2-e20230101.nxml-Table_2-Gene
Genes (10): CCNE1, FBXO43, FBXO5, KDM1B, KDM3B, KDM4B, KDM4C, KDM5A, KDM5B, KDM5C
